Paper: PMC11001668
Gene lists read by software from the paper's tables and supplementary files (Rummagene). Names were converted to human gene symbols, whatever the organism studied; row order is not kept.

Column: 431_2023_Article_5408.nxml-Table_3-Speaker
Genes (9): SP6, SP4, SP7, SP1, SP5, SP9, SP8, SP3, SP2
